Paper: PMC9358226
Gene lists read by software from the paper's tables and supplementary files (Rummagene). Names were converted to human gene symbols, whatever the organism studied; row order is not kept.

Column: DataSheet1.docx-0-Gene_official_symbol
Caption: Click here for additional data file
Genes (18): AKT1, ALDH2, CA4, CCNA2, COMT, CXCR1, CYP1A2, ESR1, ESR2, GSK3B, GSR, KCNMA1, KDR, MB, MET, PTPN22, QDPR, RPS6KA3

Column: DataSheet1.docx-0-Gene_official_symbol_1
Caption: Click here for additional data file
Genes (18): ALPL, BRAF, CA1, CA3, CDK2, CDK5, EPHB4, ERBB2, HDAC6, HSP90AA1, IGF1R, INSR, LYN, MAOA, PTK2, RNASEH1, TEK, TNNT2

Column: DataSheet1.docx-0-
Caption: Click here for additional data file
Genes (17): ACHE, AKR1B1, CCND1, CSNK2A1, FLT4, FYN, HSPA1A, IDO1, KCNA3, MAP3K8, MPO, NQO1, PARP1, PDGFRB, PLAA, SRC, XDH

Column: DataSheet1.docx-0-1
Caption: Click here for additional data file
Genes (17): CA2, CDK4, CNR1, CYP2D6, EGFR, ERN1, FGR, HDAC2, METAP2, MIF, NFKB1, PLK1, PTGS2, PTK2B, SNCA, SRD5A1, TYR

Column: DataSheet1.docx-1-Gene_official_symbol
Caption: Click here for additional data file
Genes (16): ADRA2C, AKT1, CA4, COMT, CYP1A2, EGFR, EPHB4, ERBB2, HSPA1A, IGF1R, PARP1, PIK3CG, PNP, PTPN1, TEK, TERT

Column: DataSheet1.docx-1-Gene_official_symbol_1
Caption: Click here for additional data file
Genes (16): ACHE, CA1, CA2, CASP3, CHRNA7, ESR2, FLT4, GRK6, GSK3B, INSR, KCNMA1, LYN, MITF, PLAA, PLK1, UGT1A8

Column: DataSheet1.docx-1-
Caption: Click here for additional data file
Genes (15): ALOX5, ALPG, ALPL, AOC3, BRAF, CA3, ESR1, F2, GSR, KDR, MAP3K8, MB, PTGS2, PTK2, UGT1A6

Column: DataSheet1.docx-1-1
Caption: Click here for additional data file
Genes (15): AKR1B1, CSNK2A1, CXCR1, FGR, HMGCR, KCNA3, MAOA, MET, PDGFRB, PTPRC, SRC, SRD5A1, UGT1A1, WEE1, XDH
